Paper: PMC9822106 (part 143 of 178)
Source: Rummagene, which extracts columns of genes from supplementary tables. Genes are given as human symbols even where the study used another organism, and not in the table's order.

Column: pcbi.1010761.s009.xlsx-Fib_GEMs-V658
Genes (18): ASB1, C2orf69, HACE1, PDGFRL, USP6, TIPARP, ERRFI1, SUN1, ZNF740, ID1, STK24, CREBZF, ARHGAP24, MBTPS1, EIF5AL1, AGL, MGST2, MTMR6

Column: pcbi.1010761.s009.xlsx-Fib_GEMs-V659
Genes (18): FSTL1, RASGRP3, HOPX, NADSYN1, PFN2, PACS1, POGLUT1, SSH1, AK9, FRMD8, NCOA4, DKK1, NT5C3A, TGFB3, ABLIM1, ASB7, PRR5, BPGM

Column: pcbi.1010761.s009.xlsx-Fib_GEMs-V660
Genes (18): GABARAP, CCL21, WDR11, LIN37, LAMC1, CLCN6, MEPCE, MAN1A1, PRKAB2, WDR54, IGSF22, S100A2, RAB5B, CLEC16A, WASHC4, ZC3H6, PPM1A, UBE2S

Column: pcbi.1010761.s009.xlsx-Fib_GEMs-V661
Genes (18): LAMC2, TMEM204, RRAD, STAT5A, RPL3, KRT5, SBF2, LIF, EGLN3, BCAS4, UBR3, CD68, ATP5MGL, KLHDC10, KLF5, ITPRID2, LYN, CDKAL1

Column: pcbi.1010761.s009.xlsx-Fib_GEMs-V662
Genes (19): GNA13, SLC20A1, DHX30, MAN2B1, FBXL3, ABHD2, CNOT11, AIF1, CKB, RBM33, DRAXIN, RAB3D, PPOX, SESN1, WNT2, STIM2, BACE2, TRIM41, CD302

Column: pcbi.1010761.s009.xlsx-Fib_GEMs-V663
Genes (17): SDCBP2, KDM5C, ZNF559, SPEN, ITPRIP, ZNF586, AP1M1, RRAD, C6orf47, SYT15, PCDH17, PARP10, MICU2, ID2, ESCO1, SOCS1, XRRA1

Column: pcbi.1010761.s009.xlsx-Fib_GEMs-V664
Genes (16): FAM76A, RENBP, SLC36A1, APOBEC3D, C1orf174, PPP3CB, IER5, H3-5, NFAT5, C19orf47, DLC1, UBR1, RAB27A, KIDINS220, XIAP, BRWD3

Column: pcbi.1010761.s009.xlsx-Fib_GEMs-V665
Genes (18): OSBPL10, CNPPD1, ZDHHC2, NPDC1, DCLRE1C, BCLAF3, INPP5B, USE1, NFKB1, TAF13, DSG3, RNF113A, IFI44, FHL1, SLC9A9, CHD1L, RNFT1, FOXJ3

Column: pcbi.1010761.s009.xlsx-Fib_GEMs-V666
Genes (17): GNL3L, AP1G1, PDS5A, EML3, FGFR1, MED15, DNAJC10, LRCH3, RFNG, CMC1, EGR3, ITPRID2, CHKB, ESYT2, EPB42, RNF146, BRD3

Column: pcbi.1010761.s009.xlsx-Fib_GEMs-V667
Genes (18): LILRB4, CLEC4A, PCNA, SFSWAP, ISG20L2, CACUL1, SUN1, GPHRB, SGMS1, ZNF524, SP1, SGF29, EFEMP1, ZNF569, LCAT, RIF1, CKAP4, FAM13B

Column: pcbi.1010761.s009.xlsx-Fib_GEMs-V668
Genes (15): TVP23C, IRGQ, DDIT3, TECPR1, CHI3L1, BRSK1, ZCCHC10, GNG11, TMEM167B, MIDEAS, AHI1, NIBAN2, TRAFD1, IL24, MON1B

Column: pcbi.1010761.s009.xlsx-Fib_GEMs-V669
Genes (17): NR4A3, DOT1L, ZNF525, IGSF8, SERF1A, TSPYL2, ATXN1, OPA1, CCDC32, CHIT1, NMT2, CEP350, MAPDA, ZNF518B, GAB1, INSR, HMOX1

Column: pcbi.1010761.s009.xlsx-Fib_GEMs-V670
Genes (17): ZNF839, ARHGAP1, SERPINE2, VPS37B, SYNPO, CYB5D2, TOPORS, SBF1, TFEB, CSTF2T, TBC1D2B, HDAC7, KLHL27, ZC2HC1C, ZNF708, UBLCP1, ATOSA

Column: pcbi.1010761.s009.xlsx-Fib_GEMs-V671
Genes (17): CABIN1, PHACTR4, STC1, COA6, PMAIP1, TAS2R14, TSPYL4, CARF, USP19, CXorf38, CHMP6, HMGB2, XPO7, TSPYL2, NAIF1, OGFRL1, FRY

Column: pcbi.1010761.s009.xlsx-Fib_GEMs-V672
Genes (17): METTL17, PNPLA8, NPLOC4, FMO5, ZNF280C, MIB1, BBC3, ZFYVE28, ACTB, TUG1, DICER1, CD14, LIPT1, ZSWIM1, FAM76A, ARL4C, ASNSD1

Column: pcbi.1010761.s009.xlsx-Fib_GEMs-V673
Genes (18): CCDC136, TRPM7, C3orf38, SHC1, TSHZ1, ZNF644, CD300E, ZNF585B, VPS37B, ANKRD36, PHF12, UVSSA, CYP3A5, PATL1, RAB9A, CHD1L, AKT3, ARIH1

Column: pcbi.1010761.s009.xlsx-Fib_GEMs-V674
Genes (17): PLXNB2, IST1, CH25H, ASNSD1, VTI1A, ZNF721, TESC, CD79B, HOXB3, NBN, TUBB6, OMA1, TNRC6A, SUSD1, AMDHD2, ALDH5A1, CTBP2

Column: pcbi.1010761.s009.xlsx-Fib_GEMs-V675
Genes (18): HDDC3, SENP6, ZNF80, ATOSA, TRAFD1, SRGAP2, SOCS3, ICE2, EXOC4, SMIM14, ETFBKMT, RELN, KRT14, ADAT1, SLC39A9, SLC71A2, RUFY1, DENND11

Column: pcbi.1010761.s009.xlsx-Fib_GEMs-V676
Genes (18): CENPL, ETS2, IGFBP6, KYNU, THBS4, PDK4, TOP3A, LACTB, BMPR2, APOL3, FRS3, SH2D3C, PDE12, THUMPD1, AREL1, HNRNPUL2, RAD51B, LMO7

Column: pcbi.1010761.s009.xlsx-Fib_GEMs-V677
Genes (18): PRKCD, KLHL28, BRAF, TRIM23, SLC7A11, DIAPH2, TP53I11, INAFM1, SMCO4, MIA3, HEATR1, EPHA2, DUSP22, LENG1, SPN, CHRNE, ADAT2, UBE2G2

Column: pcbi.1010761.s009.xlsx-Fib_GEMs-V678
Genes (16): HUS1, PGM2L1, TBC1D15, RXRA, SNED1, ZNF256, TBC1D20, CLEC10A, TYW5, DNAH1, ECM2, PF4, MAFF, DYNC1LI2, AHI1, NAA25

Column: pcbi.1010761.s009.xlsx-Fib_GEMs-V679
Genes (15): SAMD9, FOXO1, NKRF, RIN2, WDTC1, REC8, PARD6B, NPDC1, NOTCH2, PSEN1, OXNAD1, DAAM1, MIA2, STXBP3, STRN3

Column: pcbi.1010761.s009.xlsx-Fib_GEMs-V680
Genes (18): PDZK1IP1, LAMC2, ZGLP1, CBR4, BEST1, TPPP3, SF3A1, THUMPD1, GPANK1, ASAP1, CD72, PTGR3, KIF21A, ZNF689, SLC4A7, NPEPPS, TNFAIP2, ZBTB2

Column: pcbi.1010761.s009.xlsx-Fib_GEMs-V681
Genes (17): LRP1, CNR2, AHI1, DGCR8, EZH1, FAM167B, PEX39, PNPLA8, NUP98, KIF3A, TNFSF15, ANO6, ANKFY1, PPP1R35, FSAF1, WDR83, POFUT2

Column: pcbi.1010761.s009.xlsx-Fib_GEMs-V682
Genes (17): CDH13, PDGFRL, PLPP3, ARL8B, STK24, PIM2, ATF1, CHMP6, FUT7, CDK11B, ACTR3B, MEOX1, SLFN12, PCED1B, RAD9A, AKT3, EFHC1

Column: pcbi.1010761.s009.xlsx-Fib_GEMs-V683
Genes (19): NCOA1, CDA, MYO6, ZNF292, NEK7, CALCRL, OGFRL1, TCTN3, ALG12, PRR14, MAN1A1, FRY, STAU2, NUAK1, VPS36, ARSD, PLEKHF2, HERC6, STIM2

Column: pcbi.1010761.s009.xlsx-Fib_GEMs-V684
Genes (17): ATG9A, CPE, PPP3R1, DIPK2A, ZKSCAN1, CLASRP, ARL4A, FRS3, IL1RAP, BACE2, RDH5, ZBTB39, TCF7L2, FADS3, TAF3, PURA, CHML

Column: pcbi.1010761.s009.xlsx-Fib_GEMs-V685
Genes (17): PRR5, EPHA4, PPBP, TUBGCP2, FBXL5, ZNF224, ZNF524, ELMO1, HYPK, CRABP2, ZNF14, C2orf76, XPO1, AK5, SMARCA2, SRGAP2B, JOSD1

Column: pcbi.1010761.s009.xlsx-Fib_GEMs-V686
Genes (17): TMUB2, TBK1, SGSM2, THAP7, ZDHHC7, RBL1, FBXO11, PRMT2IP, CEP350, DYNC1LI2, ZNF276, ZNF597, DCAF1, PPP3CB, KMT5C, GON4L, GAK

Column: pcbi.1010761.s009.xlsx-Fib_GEMs-V687
Genes (16): MRPL53, EMILIN2, INPP5F, ELL2, GTF2B, CCDC144A, MICAL3, ASAP1, ADPRH, GOLGA4, ASB1, ZRSR2, FGF7, PTPRS, ZNF688, THAP2

Column: pcbi.1010761.s009.xlsx-Fib_GEMs-V688
Genes (19): ARHGAP26, POLG, TTC31, BLTP2, MINDY1, SP3, ZNF638, SRGAP3, USPL1, MICAL1, NOTCH2, TCF4, PRKACB, CLK4, ZNF776, GON4L, FZD10, SAMD9L, ZSCAN25

Column: pcbi.1010761.s009.xlsx-Fib_GEMs-V689
Genes (18): FBLN7, NR1D2, TOB2, OCEL1, STX12, SLC39A9, CDKN2AIP, APOBEC3C, KDM4B, CDKN2D, CD177, IL4R, PCNX1, SERPINB8, KCNG1, DPY19L3, RUFY1, SLC25A44

Column: pcbi.1010761.s009.xlsx-Fib_GEMs-V690
Genes (18): ZNF529, TBPL1, PDZD8, PLXDC2, WDR83, ZBTB11, SLC25A45, EP400, CEPT1, GOLGB1, OXR1, ZNF26, NCBP3, SLC25A24, CKS2, E2F3, AMMECR1, EAF1

Column: pcbi.1010761.s009.xlsx-Fib_GEMs-V691
Genes (18): FMR1, FIZ1, SMAD1, MAN2A2, BTAF1, HHAT, ZNF559, HERC5, BCL2A1, BRF1, RXRB, MCM9, MSC, REL, FGD2, CYSLTR1, ZFR, SERTAD2

Column: pcbi.1010761.s009.xlsx-Fib_GEMs-V692
Genes (17): ELP2, NFKBIA, IL33, ZNF25, NTHL1, TRMT2B, SSBP2, PRKD3, MICAL2, ACLY, TRIQK, RHPN1, ACSL1, CREBBP, CDKN1C, MON1B, UBQLN2

Column: pcbi.1010761.s009.xlsx-Fib_GEMs-V693
Genes (19): PPP2R5A, NOTCH3, RLN2, EMSY, C15orf40, PELI1, LIMA1, KIF21B, SERPING1, LATS1, SCO2, CNNM2, ULK1, TBC1D24, ITGAE, SUCO, ARK2N, LMTK3, ZNF26

Column: pcbi.1010761.s009.xlsx-Fib_GEMs-V694
Genes (14): MTSS1, ELK4, CCNY, SLC35A3, TRIM4, RAB27A, FBXL3, NVL, DOCK10, ADAMTS1, DUSP1, ARHGEF7, ARHGAP24, MSI2

Column: pcbi.1010761.s009.xlsx-Fib_GEMs-V695
Genes (18): ZNF891, ZNF787, LIPT1, KIN, GNG7, TBX1, ARMC5, HIF1AN, LAMP5, SYT15, NR4A3, ZNF740, POGK, NFKB1, TMEM164, ERGIC1, TOR1AIP2, DDIT3

Column: pcbi.1010761.s009.xlsx-Fib_GEMs-V696
Genes (19): AXL, TRIQK, CLCN7, CXCL16, VPS11, NEU3, ANK3, TCF7L2, TMEM245, EIF5A2, SOCS2, TOPORS, PRKD3, SLK, DUSP18, ASB1, ZBTB7B, ERCC5, TGFBR1

Column: pcbi.1010761.s009.xlsx-Fib_GEMs-V697
Genes (19): FAAP100, MAGT1, CORO1C, TOPORS, HOXD9, RRAD, ATF1, CXADR, DCP1A, TUBA1B, ZNF600, ABCG1, SORBS2, ELF4, HELZ, NCALD, SYTL2, C2CD3, LRRC2

Column: pcbi.1010761.s009.xlsx-Fib_GEMs-V698
Genes (19): TMEM33, ZNF362, INPP5A, SNRK, GRHL1, ARRDC2, CXCL5, FAM110A, THAP1, XPO4, CPQ, RAB11FIP1, THAP12, HGS, TIA1, TOP3A, SMCO4, ATP10A, ZNF708

Column: pcbi.1010761.s009.xlsx-Fib_GEMs-V699
Genes (14): TSC22D1, CASD1, SLC46A3, NBPF14, RHOT1, PNPLA8, DYNC2I1, FLT1, SWSAP1, DYRK2, PIK3R1, SGSH, PPP3R1, MARF1

Column: pcbi.1010761.s009.xlsx-Fib_GEMs-V700
Genes (18): HACD4, DDX10, ZNF654, PPIC, GARRE1, ARHGEF3, BORCS5, SP4, SKI, SYCE1L, CHD3, DYSF, NPTN, CCDC91, CNPPD1, CRY1, ZCCHC18, ZFR

Column: pcbi.1010761.s009.xlsx-Fib_GEMs-V701
Genes (12): NEK7, HOOK3, HTT, CENPT, RGS3, GOLPH3, ZKSCAN8, IKZF4, ANKRD28, TMEM131, NEIL1, AP2B1

Column: pcbi.1010761.s009.xlsx-Fib_GEMs-V702
Genes (18): ZNF582, ATXN3, TMT1A, ID1, PDS5B, PTAR1, GOLPH3, PPP1R3F, PIGG, LIN7A, RPS6KA3, PURB, VCPIP1, PDGFA, S100P, POLH, DUOX1, CBLB

Column: pcbi.1010761.s009.xlsx-Fib_GEMs-V703
Genes (17): USP19, IRF9, CAPS, SAP30, ZNF224, NFATC1, COL18A1, PANK2, PXDN, ETNK1, HPGD, CD27, ZNF43, ATXN2, PRPF3, KDM4B, C1orf174

Column: pcbi.1010761.s009.xlsx-Fib_GEMs-V704
Genes (19): ZNF445, KRT13, SLC16A11, MCPH1, CBLB, FILIP1L, MFGE8, UTY, CDHR3, FMOD, DUSP5, DLG1, CSNK1G3, SNTB2, PRKACA, POGZ, TDRD9, ASNSD1, GOLGB1

Column: pcbi.1010761.s009.xlsx-Fib_GEMs-V705
Genes (18): NFAT5, SPAG9, SYT11, NNT, LRRC69, DIO2, EAF2, AQP3, TXNDC11, ALDOC, AKTIP, SEC16A, TMEM200A, SAA1, CORO7, MXI1, C11orf96, CLDND2

Column: pcbi.1010761.s009.xlsx-Fib_GEMs-V706
Genes (17): LY96, LBH, PPP1R9B, BORCS6, HNRNPLL, SPEF2, ZSWIM4, ELL, MUCL1, IRF7, BTG2, FKBP15, NF1, BACE2, LIMD1, FOXK2, NGDN

Column: pcbi.1010761.s009.xlsx-Fib_GEMs-V707
Genes (18): AGGF1, CTDP1, ZNF787, ITGA6, ZNF273, CBLL1, ATAD2B, TRPS1, SMIM14, COG2, MMP9, EMILIN2, GPR155, OAS3, ISLR, GATAD2B, TMEM255B, BAMBI

Column: pcbi.1010761.s009.xlsx-Fib_GEMs-V708
Genes (15): ZFC3H1, DENND5A, MARF1, PFKFB3, ITPR2, ETNK1, STRN3, BROX, SLC12A6, PDE9A, TMEM204, CYYR1, NEU1, APBB1, KMT2C

Column: pcbi.1010761.s009.xlsx-Fib_GEMs-V709
Genes (17): APOL2, SH3TC1, GK, ZFC3H1, C5orf63, UQCC5, CEP295, TRIM13, MFGE8, TSPAN13, HAUS3, ANXA1, RASGRP4, IFI44L, NAB1, HS3ST1, MAP3K5

Column: pcbi.1010761.s009.xlsx-Fib_GEMs-V710
Genes (17): AP1G2, CCDC28A, SYMPK, MID1IP1, NEXN, TSLIG3B, ARID3B, HELZ2, KCNK6, PYGL, LYVE1, BRPF3, CEP192, MTMR6, ADAMTS9, NAAA, OLFM2

Column: pcbi.1010761.s009.xlsx-Fib_GEMs-V711
Genes (19): TMEM106A, ZMYND8, SOBP, ADAM28, RERE, TNRC6C, HIPK3, CEP170, ADGRL2, SIN3B, SOAT1, ENTPD4, CSTF2T, RIPK2, EREG, OSTM1, CCDC57, TBC1D24, RESF1

Column: pcbi.1010761.s009.xlsx-Fib_GEMs-V712
Genes (17): MDFIC, GALNT10, NHSL2, TRIM25, HDIP1, BRWD3, GPANK1, DUSP28, AP3S2, KPNA2, SPINT2, IKZF2, HERC4, KMT2B, KCTD2, SLN, CYP27A1

Column: pcbi.1010761.s009.xlsx-Fib_GEMs-V713
Genes (18): KDM3B, GTF2H2C, AHR, DNAJC10, ABCB1, RPL7, ZNF44, CHD7, DENND11, WASHC2C, CEP290, SELENON, IVNS1ABP, PIGG, TMEM127, CD163, RNF113A, RAF1

Column: pcbi.1010761.s009.xlsx-Fib_GEMs-V714
Genes (17): YBEY, CYP4V2, AZI2, CD302, SCLT1, IL32, LENG8, TNFRSF10D, ZFP90, CDH13, ZNF18, JMY, LRP3, BTBD7, AREG, RAB11FIP1, KIAA0040

Column: pcbi.1010761.s009.xlsx-Fib_GEMs-V715
Genes (19): ZXDA, BCL3, CCN1, MPV17L, CCL8, BAG3, SMPD1, EFNA5, NAA30, SCAMP1, ZNF304, ZNF891, SIRAL2, FHIT, RMDN2, JDP2, TBPL1, TRIM39, BCL9L

Column: pcbi.1010761.s009.xlsx-Fib_GEMs-V716
Genes (19): KCTD20, CDHR3, SYTL3, TRIM59, SMAD1, USP12, IRF9, SESN3, PLPP3, MKNK2, UGGT1, ASXL1, F8A1, DSC2, SLC25A37, AGL, VPS36, RGS14, LAYN

Column: pcbi.1010761.s009.xlsx-Fib_GEMs-V717
Genes (18): LPGAT1, COL13A1, GNAO1, ANO6, STAT6, STEAP4, MAP3K5, IRAK1, PEX6, ANKRA2, SPP1, PPIF, PROB1, ARL5B, CUL3, UBE2V1, ABCB7, HIP1

Column: pcbi.1010761.s009.xlsx-Fib_GEMs-V718
Genes (17): DENND6B, SAP30, IREB2, ZDHHC6, BAG5, TTL, ABHD5, EPM2AIP1, TET3, GOLGA4, CCDC28A, GNLY, TBC1D9, CCL5, NFKB1, ATP2A3, ZKSCAN1

Column: pcbi.1010761.s009.xlsx-Fib_GEMs-V719
Genes (18): ZCCHC24, LACTB, ELMO2, HDAC7, PEX39, ZMYND11, RND3, TCP11L2, SLCO2A1, TMEM120A, SLC31A2, RARA, NHSL2, RAB3GAP1, ANKRD37, GRAMD1B, UBQLN2, SMNDC1

Column: pcbi.1010761.s009.xlsx-Fib_GEMs-V720
Genes (17): TRIP12, FAM43A, PPP6R3, GMFB, SCAMP1, SMC1A, HCFC2, RCHY1, LENG8, DPF2, RNF216, CLEC5A, KMT2D, NBN, DGKE, NOMO3, MUC1

Column: pcbi.1010761.s009.xlsx-Fib_GEMs-V721
Genes (18): IL24, NBR1, GPATCH1, CTBP1, PMAIP1, CALHM2, F8A3, MAML2, CDS2, SLC35E3, ZNF775, TMOD2, HHEX, LIX1L, ATP10A, C9orf72, STC2, PEX1

Column: pcbi.1010761.s009.xlsx-Fib_GEMs-V722
Genes (17): RNF135, OTUD5, ARB2A, ANKZF1, TENT4A, VIPR2, TADA2B, ABCB7, MBTPS1, GCNT4, IRS2, MAPK14, SAXO6, RIT1, MAP1LC3B2, ZCCHC7, IL33

Column: pcbi.1010761.s009.xlsx-Fib_GEMs-V723
Genes (17): RPAP1, CUL5, SPATA13, SKI, SLC25A38, GOLGA4, IER5, TGFBR1, MTSS1, ACVRL1, ANGPTL2, ZNF280B, ELN, APOOL, HINFP, PWWP2A, HOOK3

Column: pcbi.1010761.s009.xlsx-Fib_GEMs-V724
Genes (19): WHAMM, VPS36, CELA1, ACYP2, ST8SIA1, NUFIP2, REXO1, ZBTB38, KIF13B, SH2D2A, TPCN2, RCHY1, MSRB1, SPOPL, ATP2B1, SLC25A24, TSPYL2, RFX1, ABCB10

Column: pcbi.1010761.s009.xlsx-Fib_GEMs-V725
Genes (16): ZNF587, ZNF677, NXF1, ELK4, CASC3, TK2, UBR5, ZNF274, INTS6L, ACER3, TUBA1C, WWTR1, HSD11B1, SPOCK2, RAP1GAP2, MOAP1

Column: pcbi.1010761.s009.xlsx-Fib_GEMs-V726
Genes (17): CLIC3, MSL2, EME2, ZNF143, DISC1, MEF2C, NSUN3, ST6GALNAC6, RIF1, MUC1, KPNA6, TMEM65, NACC2, NCOA7, PGAP1, UBE2G2, NOTCH1

Column: pcbi.1010761.s009.xlsx-Fib_GEMs-V727
Genes (17): CPT1A, ANKRD36C, CCDC88A, FBXL4, EPB41L3, MAPDA, SLC27A2, ZBTB35, RXRB, DPYSL2, IFIT1, ATF7IP2, DSE, F13A1, ATP13A3, GSDMB, ZNF18

Column: pcbi.1010761.s009.xlsx-Fib_GEMs-V728
Genes (16): PRSS22, P2RX1, C3orf38, NEU1, CNBD2, GNAQ, PRRC2B, ENDOV, SYS1, SECISBP2L, SULT1A3, PPP2R5E, RSAD1, STARD4, DTNBP1, TMTC1

Column: pcbi.1010761.s009.xlsx-Fib_GEMs-V729
Genes (15): DYNC2I1, ARL14EP, PABIR2, CCDC14, CDH13, BCAT1, PGAP3, GSR, SDC4, ELF3, BLVRB, FBXO28, MICAL1, ADGRE2, KLC1

Column: pcbi.1010761.s009.xlsx-Fib_GEMs-V730
Genes (19): TRIM25, TRIM13, CRYZL1, TRERF1, TASOR2, PDK1, ZNF785, ACKR3, PPP6R3, ZNF829, KIAA1143, KLHL24, MEMO1, CCDC82, EDEM3, GALNT11, STK26, ZFX, TET2

Column: pcbi.1010761.s009.xlsx-Fib_GEMs-V731
Genes (16): PHACTR4, ZNF236, ERAP1, HYCC1, MAP2K7, OGFRL1, ARID1A, SLC35E1, CHSY1, POU3F1, MAP3K8, ZNF398, NEK7, ABCB10, RFTN1, RANBP9

Column: pcbi.1010761.s009.xlsx-Fib_GEMs-V732
Genes (19): TWIST2, PIK3CB, NGDN, SPTLC2, HIVEP2, LLGL2, PTCH1, EMILIN1, TPP2, TNFAIP2, ANKRD42, RCHY1, RDH11, TSHZ1, ZKSCAN1, RFX7, THAP1, LEF1, EXOC3

Column: pcbi.1010761.s009.xlsx-Fib_GEMs-V733
Genes (15): RAB1B, NUMA1, EPHA4, TMEM40, UBXN2B, CMPK2, ATF2, ANPEP, MMP17, CCDC50, SCAF4, RHOV, FAM117B, OLFML3, TTC38

Column: pcbi.1010761.s009.xlsx-Fib_GEMs-V734
Genes (19): ZC3H8, NFYA, SC5D, FAXDC2, KLK1, CRIM1, STK36, FRYL, LILRA2, EGFL7, THBD, LMNB1, CPNE8, SPTY2D1, STXBP2, SERTAD3, TNRC6A, PNPT1, PKIB

Column: pcbi.1010761.s009.xlsx-Fib_GEMs-V735
Genes (19): TASOR2, STX12, SMNDC1, ADAMTS5, ITFG1, ASPSCR1, GPR137B, PARP16, HDAC10, RABGAP1, LRRC8C, C2orf76, XRN1, ATF2, RANGRF, DNAJC27, RCHY1, NBR1, MTFP1

Column: pcbi.1010761.s009.xlsx-Fib_GEMs-V736
Genes (16): RIN3, DUSP2, SFXN3, TBC1D4, TNFSF12, KRT7, JDP2, DDIT4, ZNF644, NUDT7, TGM2, GALK2, RGS14, HOXD8, POLK, PHF12

Column: pcbi.1010761.s009.xlsx-Fib_GEMs-V737
Genes (18): MIEF1, VPS13A, ATOSB, PRPF18, UBOX5, QSOX1, CCDC82, ABCA1, POLR1F, KIAA1143, SNX18, EDNRB, JOSD1, TFR2, PNPLA2, NUDT16, ZNF211, KCTD12

Column: pcbi.1010761.s009.xlsx-Fib_GEMs-V738
Genes (16): PIEZO1, SAMD4B, RBM12, BCAT1, MCAM, SLC12A6, ZKSCAN2, HIPK3, PTGS2, NUDCD3, MSL1, ZBED4, TMEM41B, RPUSD2, BDP1, TRAPPC10

Column: pcbi.1010761.s009.xlsx-Fib_GEMs-V739
Genes (16): CSTB, NUPR1, ZNF430, RAB11FIP2, INPP5K, MYEF2, SMNDC1, NFATC2IP, SFR1, TBC1D31, H4C3, EGLN1, HNRNPLL, TLNRD1, RPA1, FBXW7

Column: pcbi.1010761.s009.xlsx-Fib_GEMs-V740
Genes (17): ESAM, DHX34, COP1, TSHZ2, VEGFA, URGCP, CREB3L2, PLOD2, ALG13, TXNDC16, PMEPA1, ZNF814, ANKRD36, HGS, ZCCHC24, ZNF518B, RELCH

Column: pcbi.1010761.s009.xlsx-Fib_GEMs-V741
Genes (19): MADD, FAM217B, SENP7, PCMTD2, TACC3, NXPE3, TARS3, SLC43A2, ARIH1, ST6GAL1, FBXL5, TPCN1, CHMP6, MAN2B1, PID1, KIF13A, TMEM40, TRAPPC8, ANO6

Column: pcbi.1010761.s009.xlsx-Fib_GEMs-V742
Genes (18): TUT1, ADAM17, GNL3L, EVI5L, NQO1, ODAD3, DENND5A, CNTNAP3B, BRD3, AGPAT3, MTSS1, SETD4, IRAK2, DSP, PTN, SFSWAP, RBM43, FAM167B

Column: pcbi.1010761.s009.xlsx-Fib_GEMs-V743
Genes (18): ATP6V0A2, MGST2, ZNF354B, RNF14, MRPL1, KLF2, NADSYN1, TSHZ1, CCR1, BTAF1, KHDC4, FBXO21, CYP27A1, ENPP4, WDR26, CRIP2, RFESD, PIGN

Column: pcbi.1010761.s009.xlsx-Fib_GEMs-V744
Genes (16): MLLT6, BAG5, KIF13A, GAB3, CA5B, HEG1, TBC1D20, OSBPL11, ATF1, CALML3, ARHGEF9, DNAJC10, CDK11B, RPS6KA3, RPA1, ZNF280D

Column: pcbi.1010761.s009.xlsx-Fib_GEMs-V745
Genes (16): SLC71A2, SNX18, HNRNPUL2, DCAF8, RAD1, RNF44, BCL2, BANP, ZNF84, USP10, STAM2, KPNA6, USP20, AGPAT3, TBK1, RAMP3

Column: pcbi.1010761.s009.xlsx-Fib_GEMs-V746
Genes (18): GNLY, UXS1, RNF168, ID3, USP51, LIF, SEL1L, H1-2, WWC3, OXSR1, PNPLA2, TRMT10C, PPP2R5E, ZNF770, TBPL1, NICN1, ADM, MSLN

Column: pcbi.1010761.s009.xlsx-Fib_GEMs-V747
Genes (17): FAM193B, TRIM8, MIDN, CUL5, SLX4, RFWD3, TMLHE, ZNF569, DGKH, MIIP, S100A7, TOR1AIP1, LTA4H, TAB2, LEF1, PCMTD2, MSL1

Column: pcbi.1010761.s009.xlsx-Fib_GEMs-V748
Genes (17): GRIPAP1, GMFB, TBC1D10B, ZNF738, ZNF568, ZNF626, ORMDL3, PLCL2, FBXL3, PHLDB3, CDKN3, STX16, METAP1D, SKIC3, DUSP6, ARID1B, AHI1

Column: pcbi.1010761.s009.xlsx-Fib_GEMs-V749
Genes (17): NSUN3, NIBAN2, PPFIA1, CRTC1, ZSWIM6, PPP1R10, MAP2K4, PDLIM5, THBD, CYP2R1, DIAPH2, SNAPC1, NIN, SENP1, RAB11FIP2, FCGR1A, ZNF439

Column: pcbi.1010761.s009.xlsx-Fib_GEMs-V750
Genes (18): CCDC159, FAM53B, PRR5, RFESD, DAPK1, S1PR2, WDR59, KLHL3, USP53, THAP12, JAK3, ACTR3B, DCAF8, NAB1, CLSTN3, DLL4, VPS26B, ATP10D

Column: pcbi.1010761.s009.xlsx-Fib_GEMs-V751
Genes (18): STK11, AMFR, ZNF638, POLK, ARAP2, ABCB1, ATXN7L2, TSPAN5, TBPL1, VPS18, TCP11L2, ZCCHC10, PLIN2, TRAK2, RASD1, CYGB, RPAP1, C15orf40

Column: pcbi.1010761.s009.xlsx-Fib_GEMs-V752
Genes (18): SATB1, VAMP1, WDFY2, HOMER1, AKNA, PPP1R14B, CWC22, SMCHD1, ZNF280D, SHTN1, NPLOC4, ZMYM3, MSL1, NUP160, SHC1, TAF13, GABPB2, SENP5

Column: pcbi.1010761.s009.xlsx-Fib_GEMs-V753
Genes (17): MED29, NFATC2, VAMP4, HIRA, RPS3A, ZNF549, PRKAR2B, CYP4V2, RNF24, PRMT7, COL7A1, PPP6R2, EML4, CRADD, WHAMM, PAEP, ZBP1

Column: pcbi.1010761.s009.xlsx-Fib_GEMs-V754
Genes (17): ST3GAL6, ZNF230, CFAP410, DBF4, YTHDF3, RNF4, GNPAT, PATZ1, KLF11, ECE1, SUSD6, HERC6, DNHD1, CDH11, SLC30A1, LSR, KIAA2013

Column: pcbi.1010761.s009.xlsx-Fib_GEMs-V755
Genes (19): TYK2, HSD17B7, FCER1A, SPATA20, POLR2A, PMEPA1, MAL, CSGALNACT2, CD302, PPP1R10, GBA2, TRIM13, RAB29, ANO6, CPSF7, ZNF577, PTPRE, PDE7A, ETV1

Column: pcbi.1010761.s009.xlsx-Fib_GEMs-V756
Genes (18): CTSL, TOB2, USP47, XPA, PCDH9, SYNE3, MICAL1, CNOT4, STAT6, NCBP3, FANCB, TTC21A, TAF4, CDC42EP3, CD1C, SWAP70, KLF4, BAG3

Column: pcbi.1010761.s009.xlsx-Fib_GEMs-V757
Genes (17): CREM, ATXN1, UBR2, KANSL3, LYST, TBC1D2B, SAMD10, REC8, SEMA4F, RPS6KA4, FBXW11, KIAA1143, RAPGEF2, MEGF9, TGFBRAP1, WAPL, CD1C

Column: pcbi.1010761.s009.xlsx-Fib_GEMs-V758
Genes (16): ALDH3B1, NIN, CNNM2, KRIT1, SMAD3, GAPVD1, PDE4D, NCOA3, XBP1, BCAT1, TNNC2, EXOG, PURB, ANKRD36, ATP13A2, PFN2

Column: pcbi.1010761.s009.xlsx-Fib_GEMs-V759
Genes (17): RBM22, VIPR1, DHX30, SWT1, DTNBP1, ADGRL4, ZNF318, DTX3, METRNL, RFX7, ADNP, SS18L1, EIF5A2, CEP135, DYRK1A, ARL5B, PTGS1

Column: pcbi.1010761.s009.xlsx-Fib_GEMs-V760
Genes (18): RGP1, ITPRIPL1, NPC1, APOC1, IRGQ, CDKN1C, MED15, RNASEK, POLK, NRIP1, SCAMP1, EML2, ZSWIM6, MAL2, AP5M1, CITED2, KIN, IL13RA1

Column: pcbi.1010761.s009.xlsx-Fib_GEMs-V761
Genes (19): RAB2B, RNF169, PRKAG2, PDS5B, CENPT, USP10, SLAIN1, DNAH1, CRADD, FSAF1, TNNT3, TLNRD1, DSP, CAMK2G, CSF2RB, AGO1, SOCS5, GSAP, PRKCH

Column: pcbi.1010761.s009.xlsx-Fib_GEMs-V762
Genes (18): H1-4, TLR6, APOE, FAM13B, SIDT2, SPEN, SLC25A45, LETMD1, MFSD11, NUDCD3, PRSS27, GMFB, FNDC3B, U2AF1, WWTR1, MAVS, SLC4A8, CUX1

Column: pcbi.1010761.s009.xlsx-Fib_GEMs-V763
Genes (18): STX11, HOOK3, DENND2D, SUGP2, PKN2, ZNF524, THADA, ZNF14, TENT4A, SULT2B1, PLA2G6, ASPSCR1, HDDC3, CNN3, OAS3, TMUB2, ABHD5, CXXC1

Column: pcbi.1010761.s009.xlsx-Fib_GEMs-V764
Genes (18): THAP2, ABHD17A, UXS1, PCID2, INKA2, SLC30A4, DIDO1, NXF1, SARDH, KANSL1L, ACBD4, DCAF5, FEM1C, WHAMM, AURKB, ARID3B, SPTLC2, PPM1M

Column: pcbi.1010761.s009.xlsx-Fib_GEMs-V765
Genes (18): EXOSC6, TPM1, NEK5, KBTBD8, ZNF217, SAP25, NICN1, SP3, ESF1, WDR54, SMAD3, SIDT2, RHOV, SNRK, PDLIM3, SRGAP2C, AKAP11, THAP1

Column: pcbi.1010761.s009.xlsx-Fib_GEMs-V766
Genes (17): KRT8, ATOSB, TSC2, ARHGAP26, USP47, MAN2B2, MLKL, ZNF75D, SHC1, BATF3, ACOT4, SH2D3C, NPTN, SLC30A1, ACP5, MKLN1, GASK1B

Column: pcbi.1010761.s009.xlsx-Fib_GEMs-V767
Genes (15): AP1S2, PYROXD1, PCGF3, GPANK1, NUP107, PCNX4, SNCG, PACS1, EDEM3, CNOT6, GON4L, TMEM88, GPR82, FCHSD1, SLC25A26

Column: pcbi.1010761.s009.xlsx-Fib_GEMs-V768
Genes (18): MDFIC, CCDC97, HHEX, SPINK5, AP4E1, HEG1, DCUN1D1, LTBP4, LRP1, ZNF225, IL10RA, DCTN4, ZBTB49, HDIP1, ZNF585A, SLC27A3, ZNF256, JOSD1

Column: pcbi.1010761.s009.xlsx-Fib_GEMs-V769
Genes (18): TDRD7, CHST15, CHIC1, JARID2, RPRD1B, RFX1, AKAP8, MICU2, VPS13B, CSF3, P2RX7, COG5, DUSP5, TMEM71, POLR2M, SLC27A3, ZNF280D, RBBP5

Column: pcbi.1010761.s009.xlsx-Fib_GEMs-V770
Genes (17): CPVL, ARMC8, HMGCR, LDB2, CMC1, PGD, ZNF808, RCBTB1, TCTA, USP33, MDK, MYL5, SESN2, ZNF211, UBN2, ANGPTL4, TSLIG2

Column: pcbi.1010761.s009.xlsx-Fib_GEMs-V771
Genes (18): SERTAD2, SLC2A14, ZNF451, PTPRE, PLAGL1, LY6K, MED16, SLC71A2, APPL1, PRKAB2, RPA4, PRCD, EP400, SMURF2, ADCY7, RNPC3, CCDC80, RASA2

Column: pcbi.1010761.s009.xlsx-Fib_GEMs-V772
Genes (16): MAD2L1, NFKB1, POLG, PTGIR, IL3RA, ST6GALNAC6, CXCL11, TMEM41B, KMT2C, FCGR3A, STMN1, HMBOX1, KICS2, MLXIP, GTPBP10, DNHD1

Column: pcbi.1010761.s009.xlsx-Fib_GEMs-V773
Genes (19): AGTPBP1, COQ7, TMEM62, SUZ12, HIPK1, RASSF3, INTS1, ABCD4, GAS6, NME8, HNRNPLL, NUP43, MS4A4A, ZRSR2, C1QA, PCNX4, SLC5A3, PDK1, MESP1

Column: pcbi.1010761.s009.xlsx-Fib_GEMs-V774
Genes (18): PLXND1, RP9, HNRNPLL, RARRES2, DNAAF2, RPS6KA3, ID4, SH2B3, PLXNB2, ADHFE1, VAV3, AFF3, ANKS3, CSTF2T, IP6K1, LMCD1, SLC17A5, DCAF1

Column: pcbi.1010761.s009.xlsx-Fib_GEMs-V775
Genes (18): FAM111A, ZNF329, FAM25A, ATP6V0A1, DCAF8, TGM2, USP7, SMG6, PAQR3, SOBP, ARIH2, OTUD3, ZSCAN5A, COL5A3, TPK1, MSRB1, ZSWIM1, AP1M1

Column: pcbi.1010761.s009.xlsx-Fib_GEMs-V776
Genes (18): CHD1L, CDC14A, GATA2, JARID2, TSPAN7, PHKG2, TIPARP, LILRB3, NUP58, ANKRD13A, TUBGCP6, CAPN15, AKAP8L, STAG1, ACADSB, PMS1, SUGP2, ZNF638

Column: pcbi.1010761.s009.xlsx-Fib_GEMs-V777
Genes (16): NECAP1, CCDC80, OPRL1, PEAR1, EIF5A2, STK38, ATXN7, LTBP4, H4C5, NISCH, SFXN3, FOXJ3, MED14, ERCC5, TGFBRAP1, RERE

Column: pcbi.1010761.s009.xlsx-Fib_GEMs-V778
Genes (19): RPS27, ABL2, LILRB4, DMXL2, PDP2, ANTXR2, TFE3, NXF1, TCF7L2, PRKACB, TAF13, ARL8A, SERPINI1, CA13, ZBTB20, MRPS31, C2CD2L, TMEM181, PXK

Column: pcbi.1010761.s009.xlsx-Fib_GEMs-V779
Genes (18): WASHC4, DCAF5, RBSN, DENND10, CRYZL1, PATJ, RAB3D, LILRA2, PACS1, ZDHHC6, CHRNE, NHERF2, YTHDC2, ADAMTS1, MYLIP, MFSD8, ITGA2, DAGLB

Column: pcbi.1010761.s009.xlsx-Fib_GEMs-V780
Genes (19): SMCHD1, SSH1, YPEL4, CDS2, CHD3, SETD5, SYNM, FAM199X, PDS5B, FMNL3, TGFA, ZBTB1, LASP1NB, CASC3, ZNF264, CHD1L, BANP, GMIP, SNX27

Column: pcbi.1010761.s009.xlsx-Fib_GEMs-V781
Genes (18): DSC2, ATXN2L, STS, ESM1, CCL3L3, RAB8B, AP1M1, RHOB, MTF1, PHKB, SULT1A3, CNOT4, FRS3, CYB561D2, MDM2, D2HGDH, CDK12, PCID2

Column: pcbi.1010761.s009.xlsx-Fib_GEMs-V782
Genes (18): ZNF776, ZBED6, ZNF529, CXCL17, TAB3, COL15A1, ZYG11B, ZC3H18, LIN37, PLEKHG3, TMEM80, SDC1, RP9, TTC7A, FBXO9, CCPG1, GOLM2, DENND10

Column: pcbi.1010761.s009.xlsx-Fib_GEMs-V783
Genes (18): PIGR, DIABLO, THAP7, HEATR5B, CTBP2, RDH5, MUC1, ARL5B, ATP8B4, BTAF1, PARP12, C3AR1, ZNF783, IFIT2, NHLRC4, GSK3B, ZBTB4, TCTN3

Column: pcbi.1010761.s009.xlsx-Fib_GEMs-V784
Genes (14): FRMD4B, LAMB3, ULK4, ARHGAP18, ZNF493, HPS4, YPEL2, TET2, SMAD5, MACIR, AREG, RAP1GDS1, NIBAN3, HPS1

Column: pcbi.1010761.s009.xlsx-Fib_GEMs-V785
Genes (18): MS4A7, FSCN1, XAB2, MVD, NCCRP1, FOXK2, ULK1, SYNPO, LPCAT1, CPEB2, PALM, C1GALT1, PDLIM3, SDR39U1, THUMPD1, TEP1, HOXB2, DOT1L

Column: pcbi.1010761.s009.xlsx-Fib_GEMs-V786
Genes (16): CEP85L, CCDC91, MINDY2, PARD6B, CREB1, NFAT5, NMB, CLCN7, ZNF597, NEU3, F2RL3, TRIM52, CH25H, COA6, ADCK1, SMOX

Column: pcbi.1010761.s009.xlsx-Fib_GEMs-V787
Genes (13): ATP6V1E2, RNF113A, NFKB1, SMAD5, THSD1, DENND1C, DUSP10, MORC3, KRIT1, PARP6, MED13L, ARIH1, UTY

Column: pcbi.1010761.s009.xlsx-Fib_GEMs-V788
Genes (15): NCBP3, NUP214, ZFP82, SNX30, EAF2, HOPX, OSM, SKIC3, NACA2, CARS2, ABR, FOXK1, MED15, GADD45A, PBX4

Column: pcbi.1010761.s009.xlsx-Fib_GEMs-V789
Genes (19): DHRS9, NEK8, CHRNB1, GTF2B, MAML3, ITGAE, SFRP2, SLC16A11, SCAPER, SLA2, SENP5, SLC25A36, CNFN, DNAJA4, LYST, BORCS6, C2CD3, PPIP5K2, RNF19B

Column: pcbi.1010761.s009.xlsx-Fib_GEMs-V790
Genes (18): UBE4A, FAS, KRT23, CAPN10, ZKSCAN3, ARHGEF26, SYMPK, CCDC50, GJB2, ARMC8, CRIP2, ACAT1, ZNF764, PHF8, PNPLA2, CCDC126, JAK3, RXRB

Column: pcbi.1010761.s009.xlsx-Fib_GEMs-V791
Genes (18): CXXC1, SFSWAP, TAL1, PLAAT2, KRT8, HERC2, COG3, SLC25A44, PUS7L, BATF, NBR1, HMGB2, ETV2, NIPBL, C2CD4B, LYNX1, KLHL27, TMEM182

Column: pcbi.1010761.s009.xlsx-Fib_GEMs-V792
Genes (18): POLR3E, KAT6A, PIK3C3, PNPT1, ZDHHC20, TCF4, SGSM2, PIP, LIMS2, NCDN, SUZ12, COG5, TUBGCP2, PPP4R3B, P2RX5, LIX1L, COP1, SNAPC1

Column: pcbi.1010761.s009.xlsx-Fib_GEMs-V793
Genes (16): AMMECR1, SLC25A26, FCHSD2, TCTN3, CHKB, PLCE1, FBXO3, TRPM7, S1PR2, ALG13, HERC4, C2CD4B, NAPEPLD, DENND3, SLC38A9, OSCAR

Column: pcbi.1010761.s009.xlsx-Fib_GEMs-V794
Genes (19): B3GAT2, CYSLTR1, JMJD6, NR1D2, BLOC1S6, ANKRD52, KLHL3, HCFC1, NT5C3A, MYLIP, POLR2A, USP33, ZNF385A, DHX37, DENND1A, ZNF292, MXRA5, RPA4, ZNF319

Column: pcbi.1010761.s009.xlsx-Fib_GEMs-V795
Genes (17): DHX30, CPPED1, MX1, ZNF451, MYL11, ZNFX1, NBR1, RCOR3, CHRNE, CDK17, INTS8, CARNMT1, ATG16L1, CCNY, CHIC1, SCO2, CAMK1

Column: pcbi.1010761.s009.xlsx-Fib_GEMs-V796
Genes (16): PTGIR, SDE2, LY6G5C, RBM26, MTREX, TMEM71, AGAP9, SULF1, QSOX1, PURB, SLC20A1, CCDC159, WAPL, CEP350, HERC4, RAB4B

Column: pcbi.1010761.s009.xlsx-Fib_GEMs-V797
Genes (16): BDP1, NLRP1, MESP1, RBM27, EBF1, TMEM245, CCNG2, BLTP3A, CHM, NAIF1, TAF13, FBXO11, ZNF799, CCDC142, PGM2L1, TMEM168

Column: pcbi.1010761.s009.xlsx-Fib_GEMs-V798
Genes (18): TIGD1, PHF3, FBXW8, VWA1, TIPARP, ZFAND4, TMF1, EPB41, CITED2, CUL5, KAT2B, USP49, GNB4, DMAC2L, THADA, ZNF83, SMOX, TBC1D2B

Column: pcbi.1010761.s009.xlsx-Fib_GEMs-V799
Genes (17): CBL, STX16, PPM1A, GCLC, SLC25A44, ZKSCAN3, CXXC1, GALNT10, CCDC174, RNF111, ZNF780A, NBR1, TLR5, OXSR1, OPN3, MPPE1, TMEM60

Column: pcbi.1010761.s009.xlsx-Fib_GEMs-V800
Genes (15): KLHL2, ZC3H6, NBAS, NECTIN4, AKAP12, EVI5, WRN, RUNX3, NPIPB5, GPATCH2L, SECISBP2L, RANBP10, GNAQ, ELL2, CBX4

Column: pcbi.1010761.s009.xlsx-Fib_GEMs-V801
Genes (16): GAB2, OCLN, DOK3, FCRLB, CPT1A, USP32, COG3, CCDC91, RETREG3, TSPAN1, MAML3, FPR2, PTCD3, PNPLA8, ATG2B, RIF1

Column: pcbi.1010761.s009.xlsx-Fib_GEMs-V802
Genes (19): NRAS, CERT1, PRR14, RNF6, S100P, ZNF800, SLC25A37, CST3, RIPOR2, NBPF9, CFAP410, PHF8, AQP3, SLC25A44, RYBP, RABL2A, RRN3, WWP1, CXorf38

Column: pcbi.1010761.s009.xlsx-Fib_GEMs-V803
Genes (16): KLHL18, ZNF518B, SLC36A1, PCDH1, SUGCT, GABARAP, AGO2, KLHL20, CNNM3, TAS2R14, TRAF3, TNS2, RRAGB, HOOK3, ELK4, DOCK5

Column: pcbi.1010761.s009.xlsx-Fib_GEMs-V804
Genes (16): ASNS, IKBKE, RAB11FIP2, CCNG2, ASNSD1, RASA2, CALHM6, COG1, POLR2M, C5orf63, E2F3, FAABTP, DSC3, USPL1, IL6ST, IL33

Column: pcbi.1010761.s009.xlsx-Fib_GEMs-V805
Genes (16): H6PD, MGST2, PPP3CB, ZNF347, IRS2, AKAP8L, RFNG, DUOXA2, ZC3H18, HYCC1, GPD2, NSMAF, BMPR2, RYBP, KCNE1, KRT15

Column: pcbi.1010761.s009.xlsx-Fib_GEMs-V806
Genes (16): FAM174B, NBPF11, SUGP2, WDFY1, TCOF1, NFX1, ZNF688, MCM7, TET3, NPL, EHF, ATP13A3, KIZ, STRN4, ARL8B, SMC1A

Column: pcbi.1010761.s009.xlsx-Fib_GEMs-V807
Genes (16): APPL1, RNF4, CYRIA, ZSCAN16, ISG20, BAHD1, ZNF76, TFE3, ABCD2, NR1D2, PGPEP1, CHMP6, CLDN5, SGSH, PPOX, NBPF11

Column: pcbi.1010761.s009.xlsx-Fib_GEMs-V808
Genes (17): DENND2D, NUP214, HSPA1A, DHRS1, DOP1A, ZNF816, DYNLL2, MAGEH1, TANGO2, CLASP1, CXCL2, ANKRD17, ARNT, INTS8, TSPAN1, NIPBL, MMP19

Column: pcbi.1010761.s009.xlsx-Fib_GEMs-V809
Genes (17): NUP50, TAOK1, PCLAF, FAM13A, ADAM17, RNF38, ARRDC3, ASF1A, CGAS, ABAT, KLHL12, TRAF3, PSTPIP2, STRBP, FBF1, ITPKB, KLHL28

Column: pcbi.1010761.s009.xlsx-Fib_GEMs-V810
Genes (16): ESF1, SLC51A, AHCYL2, PGPEP1, MXRA5, TNKS2, CDYL2, DCTN4, HUS1, STX3, POLG2, CBLB, ZFAND2A, TMEM244, SSBP2, TMEM127

Column: pcbi.1010761.s009.xlsx-Fib_GEMs-V811
Genes (16): HUS1, CDC42EP4, GPR65, CDKN2D, PDE7A, SLC9A8, FBXW11, CMC1, DHX30, ARL4A, SAA2, DDX60L, CYB5R1, SLC35E2B, ZNF517, DLG1

Column: pcbi.1010761.s009.xlsx-Fib_GEMs-V812
Genes (18): POLM, SLC23A2, HYCC2, LYAR, SAMD1, MRPL1, STK11, CLK4, METRNL, ZNF468, H2AC20, RRN3, PBXIP1, FRYL, FAABTP, C1orf54, CTSV, CCL13

Column: pcbi.1010761.s009.xlsx-Fib_GEMs-V813
Genes (16): LAIR1, EML4, SGSM3, SPINT2, SOCS5, CYBRD1, GRB10, STRIP1, CYB5D1, ARHGEF40, IFIT5, FEM1C, ARID1A, BMF, PLXNB2, CCDC7

Column: pcbi.1010761.s009.xlsx-Fib_GEMs-V814
Genes (17): ZNF394, NECTIN4, PNPLA2, RBM26, GALNT2, SLC35E1, CSTA, RANBP10, GM2A, CCDC126, VPS18, MAP3K7, MKLN1, CLSTN1, ZNF829, ZNF790, SPIDR

Column: pcbi.1010761.s009.xlsx-Fib_GEMs-V815
Genes (18): CNOT4, STAU2, TNFRSF10A, ITK, IRF9, FAM193B, RERE, BTBD7, GON4L, TLK1, GRB10, ZNF169, EXOG, TNFSF15, JAG1, LENG8, KCNQ1, SF3A1
